Gene lists read by software from the paper's tables and supplementary files (Rummagene). Names were converted to human gene symbols, whatever the organism studied; row order is not kept.

Genes (2187): A1CF, AAK1, AARS2, AASDH, ABCC4, ABCD1, ABHD13, ABHD15, ABHD17B, ABHD18, ABHD4, ABHD5, ABI1, ABL2, ABR, ABTB2, ACACB, ACD, ACOT13, ACOT2, ACP2, ACSF3, ACTMAP, ACTR8, ACVR1B, ACVR2A, ACVR2B, ADAMTS1, ADAMTS7, ADAT1, ADGRA3, ADGRG1, ADI1, ADM, ADM2, ADM5, ADNP, ADNP2, AFAP1, AFF4, AFG1L, AGAP1, AGAP2, AGAP6, AGFG1, AGFG2, AGO2, AHR, AK3, AK4, AK5, AKAP1, AKAP8L, AKAP9, AKIRIN2, ALG12, ALKBH5, ALOXE3, ALPK1, ALPK3, ALS2, AMD1, AMER3, AMFR, AMH, AMPD2, ANAPC1, ANGEL2, ANKEF1, ANKLE2, ANKMY1, ANKRA2, ANKRD10, ANKRD12, ANKRD16, ANKRD18B, ANKRD30A, ANKRD34A, ANKRD36B, ANKRD44, ANKRD46, ANKRD62, ANKS6, ANO9, AP1S2, AP3S1, AP4M1, AP5B1, APBA3, APEX2, APOBEC3F, APPBP2, AQP3, ARC, ARFRP1, ARGLU1, ARHGAP29, ARHGAP31, ARHGAP42, ARHGAP45, ARHGEF10, ARHGEF17, ARHGEF3, ARHGEF39, ARID2, ARL10, ARL5B, ARL6, ARL6IP1, ARMC5, ARRDC3, ARRDC4, ARTN, ARV1, ARX, ASCC2, ASF1B, ASPM, ASTE1, ASTN2, ASXL2, ATCAY, ATF3, ATF5, ATG10, ATG14, ATG4C, ATOH8, ATP1A1, ATP1B1, ATP2B1, ATP6V1B2, ATP7A, ATPAF2, ATXN7L1, AUNIP, AURKB, AVEN, AVPI1, B3GALT4, B3GALT6, B3GALT9, B3GNT2, B3GNT3, B4GALT6, B4GALT7, BACE1, BACH1, BAG2, BAG3, BAHCC1, BAMBI, BAZ1A, BBC3, BCAR3, BCDIN3D, BCL2L13, BCL2L2, BCLAF1, BDP1, BET1L, BFAR, BICD1, BICD2, BICRAL, BIK, BKGD, BLM, BLOC1S3, BLTP1, BNIP3L, BORA, BORCS6, BPTF, BRAF, BRCC3, BRD2, BRD3OS, BRD4, BRF2, BRME1, BRMS1L, BRSK2, BTBD3, BTBD9, BTG3, BTN2A2, C10orf88, C11orf24, C11orf71, C12orf43, C12orf56, C14orf93, C17orf107, C18orf54, C19orf44, C1orf115, C1orf116, C1orf174, C1orf198, C1orf216, C1orf53, C1orf56, C1orf74, C20orf204, C21orf58, C21orf91, C2CD3, C2orf42, C2orf68, C2orf69, C2orf72, C2orf81, C3orf62, C5orf22, C5orf34, C6orf132, CAAP1, CABLES2, CABP4, CAD, CAMK2G, CAND2, CAPN12, CAPZA2, CARD14, CARD8, CARF, CASP8AP2, CBLC, CBX4, CBX5, CBX6, CBX7, CBY1, CC2D1B, CCDC106, CCDC121, CCDC122, CCDC125, CCDC136, CCDC137, CCDC15, CCDC18, CCDC191, CCDC50, CCDC6, CCDC68, CCDC71, CCDC77, CCDC85A, CCDC85C, CCDC90B, CCDC92, CCDC93, CCDC97, CCHCR1, CCM2, CCN1, CCN2, CCNB1, CCNF, CCNJ, CCNL1, CCNT2, CCR10, CCSAP, CCSER1, CD164, CD58, CDAN1, CDC14A, CDC25C, CDC42EP2, CDC42EP3, CDC42EP4, CDC6, CDC73, CDCA3, CDH24, CDK17, CDK18, CDK2AP1, CDK5R1, CDK5R2, CDK8, CDKN1C, CDKN2D, CDKN3, CDPF1, CDYL, CEBPG, CEMIP, CEMIP2, CEND1, CENPB, CENPC, CENPI, CEP104, CEP128, CEP152, CEP164, CEP350, CEP41, CEP55, CEP70, CEP83, CEP85, CEP85L, CEP95, CERCAM, CES2, CFAP263, CFAP418, CFAP44, CGNL1, CGRRF1, CHAC2, CHCHD7, CHD6, CHD7, CHMP6, CHRM1, CHRNA2, CHRNA5, CHRNB2, CHST10, CHST7, CHTF8, CIAO3, CITED2, CITED4, CKB, CLBA1, CLCN2, CLDN12, CLDN15, CLDND2, CLIP4, CLK3, CLK4, CMTM6, CMTM7, CNN3, CNNM1, CNNM4, CNOT10, CNOT4, CNPPD1, CNPY4, COA3, COBLL1, COL1A1, COMMD10, COPS2, COQ5, COQ8A, COX10, CPEB2, CPLANE1, CPLANE2, CPSF2, CPSF3, CPSF4, CPSF6, CPTP, CREB1, CREB3L1, CREB3L4, CREBBP, CREBRF, CREBZF, CRK, CRKL, CRPPA, CRY1, CRYBG1, CSGALNACT2, CSMD1, CSRP2, CSTF3, CTDSP1, CTH, CTNNB1, CTNS, CUTC, CXCR4, CXXC1, CXXC5, CYB561D2, CYB5D2, CYB5R4, CYBC1, CYP1A1, CYP1A2, CYP2R1, CYP2U1, CYP39A1, CYREN, CYTH1, CYTH3, DBF4, DBF4B, DBP, DCAF10, DCAF4, DCLK2, DCLRE1A, DCP1B, DDB2, DDIT3, DDIT4L, DDX28, DDX3Y, DEF6, DEGS2, DEMA1, DENND10, DENND1B, DENND1C, DENND2D, DENND4B, DENND6A, DEPDC1, DEPDC4, DESI1, DET1, DFFA, DFFB, DGAT1, DGCR2, DGCR8, DGKA, DGKH, DHODH, DHRS1, DHRS3, DHRS7B, DHX32, DHX34, DHX37, DICER1, DIDO1, DIP2A, DIPK2A, DISP2, DIXDC1, DMC1, DMRTA1, DNA2, DNAAF2, DNAAF5, DNAH14, DNAJA1, DNAJA3, DNAJB5, DNAJB6, DNAJC11, DNAJC16, DNAJC17, DNAJC22, DNAJC27, DNAJC6, DNALI1, DNTTIP1, DOCK4, DOK1, DOP1A, DPH5, DR1, DRC10, DRC4, DRC9, DRD4, DSC2, DSE, DSEL, DSN1, DTNB, DTX2, DTX3L, DUS2, DUS4L, DUSP10, DUSP16, DUSP18, DUSP3, DUSP5, DUSP8, DYNC1LI1, DYNC2I1, DZIP1, E2F5, E2F7, E2F8, EDEM3, EDN2, EEF1AKMT1, EEF2KMT, EEFSEC, EEIG1, EEPD1, EFNB1, EGLN3, EHD2, EHD3, EID3, EIF2AK4, ELAVL2, ELF3, ELFN1, ELL, ELMOD3, ELOVL3, ELP4, EME1, EMP3, EMSY, ENC1, ENPP4, ENTPD5, EPAS1, EPB41L5, EPC2, EPHA4, EPHA5, EPHB2, EPHB3, EPM2AIP1, EPOP, EPPK1, EPS8, ERBIN, ERCC4, ERLIN1, ERMAP, ERO1A, ERRFI1, ERVMER34-1, ESAM, ESCO2, ESPL1, ESRP2, ETAA1, ETFBKMT, EVA1C, EVI5, EXOSC2, EXOSC4, EZH2, EZHIP, F2RL1, FAAP24, FADD, FADS1, FAF2, FAHD1, FAM107B, FAM111B, FAM114A1, FAM117B, FAM120AOS, FAM120B, FAM131A, FAM161A, FAM161B, FAM168A, FAM171B, FAM178B, FAM219A, FAM222A, FAM222B, FAM227A, FAM234B, FAM43A, FAM81A, FAN1, FANCA, FARSA, FASTKD1, FAXC, FAXDC2, FBH1, FBXL19, FBXL3, FBXO33, FBXO36, FBXO38, FBXO4, FGF11, FGF22, FGFR1OP2, FHIP1A, FHIP1B, FHL3, FITM2, FIZ1, FKRP, FLAD1, FLRT2, FLVCR2, FLYWCH1, FMNL1, FMNL3, FNBP1L, FNIP2, FOS, FOSB, FOXA1, FOXD1, FOXD4, FOXK2, FOXN2, FOXN3, FOXRED2, FRY, FSAF1, FSCN1, FSCN2, FUCA1, FUNDC2, FYTTD1, G0S2, G3BP1, GAB2, GABPB1, GABPB2, GABRA1, GABRB3, GAD1, GADD45A, GADD45B, GAL3ST1, GALE, GAREM1, GATA6, GATAD1, GATC, GC, GCA, GCG, GCH1, GCNT1, GDAP2, GDPD1, GDPGP1, GEMIN6, GEMIN7, GEMIN8, GFOD1, GGPS1, GID4, GINS1, GINS4, GJB1, GLB1L, GLIS2, GLRB, GLRX, GLYATL1, GMPPB, GNA13, GNAI1, GNAZ, GNB3, GNB4, GNPDA2, GNPTAB, GNPTG, GOLGA1, GOLGA3, GOLGA5, GOLPH3L, GOPC, GPANK1, GPAT3, GPATCH1, GPATCH4, GPC4, GPCPD1, GPD1L, GPER1, GPKOW, GPR107, GPR137B, GPR137C, GRB14, GREB1, GRHL1, GRIN2D, GRK3, GRTP1, GTF2A1, GTF2B, GTF2E1, GTF3C1, GTPBP2, GTPBP3, GTPBP8, GTSE1, GUCY1B1, GUCY2D, GXYLT1, H2AC14, H2BC17, H3C1, H3C13, H3C3, H4C3, H6PD, HAND1, HAP1, HAPLN3, HARBI1, HAUS2, HAUS5, HAUS6, HBEGF, HCFC2, HDDC3, HECA, HECTD1, HEG1, HEMK2, HENMT1, HERC4, HES6, HEXIM1, HEXIM2, HHEX, HIC2, HIF1AN, HINFP, HIP1, HIPK3, HK2, HLA-B, HMBS, HMGXB4, HMMR, HMOX1, HNF1A, HNF4G, HNRNPU, HOMER2, HOMEZ, HOOK2, HOXA4, HOXB13, HOXB3, HOXB5, HOXB6, HOXC10, HOXC9, HPS3, HPS6, HPX, HROB, HSCB, HSF2, HTRA2, HUS1B, HYCC1, HYLS1, ICAM5, ICE2, ICOSLG, ID2, IER2, IER3, IER5L, IFFO1, IFFO2, IFITM1, IFNGR1, IFT140, IFT20, IFT46, IFT81, IFTAP, IGF1R, IGF2BP3, IGSF9, IKBKE, IKZF5, IL1RAP, ILRUN, ING1, INIP, INO80D, INPP5F, INTS2, INTS3, INTS6, INTS8, IP6K1, IPO13, IQANK1, IQCC, IQCE, IRAK4, IRF2, IRF2BP1, IRF6, IRF7, ISCA2, ISG20L2, ISL2, ISOC1, IST1, ITGA2, ITPKC, ITPRIP, IZUMO4, JAG2, JAGN1, JAK1, JAKMIP2, JARID2, JMJD4, JMJD6, JMY, JOSD1, JPH1, KANK2, KANK3, KANSL1L, KAT14, KAT2B, KAT8, KATNAL1, KATNAL2, KAZALD1, KBTBD8, KCNAB2, KCNG1, KCNH6, KCNS3, KCTD1, KCTD18, KCTD21, KCTD6, KCTD8, KCTD9, KDM3A, KDM4A, KDM7A, KDM8, KEAP1, KHDC4, KHDRBS2, KHDRBS3, KHNYN, KIAA0040, KIAA0753, KIAA1143, KIAA1958, KICS2, KIF13B, KIF14, KIF18B, KIF1B, KIF20B, KIF24, KITLG, KLC3, KLF13, KLF15, KLF16, KLF2, KLF4, KLF5, KLF9, KLHL11, KLHL12, KLHL22, KLHL25, KLHL26, KLHL27, KLHL28, KLHL36, KLK1, KLRG2, KMT2D, KMT2E, KMT5B, KMT5C, KNSTRN, KNTC1, KPNA5, KRABD2, KRCC1, KRI1, KRIT1, KRT8, L3HYPDH, L3MBTL2, LACTB, LAG3, LANCL3, LARP1B, LCOR, LCORL, LEMD2, LENG1, LENG8, LETM2, LGR4, LGR5, LHB, LHFPL6, LIAS, LIAT1, LIF, LIFR, LIN37, LIN52, LIN7B, LIN7C, LIPE, LIPH, LITAF, LMAN2L, LMBRD2, LMLN, LMNA, LMTK3, LNP1, LNPEP, LPIN1, LPIN2, LRAT, LRCH1, LRFN3, LRIG1, LRIG2, LRP12, LRP6, LRRC20, LRRC27, LRRC61, LRRC73, LRRC8A, LRRIQ1, LRSAM1, LTBR, LTO1, LUC7L3, LUZP1, LYN, LYPLAL1, LYRM2, LYSMD1, LYSMD2, LYSMD3, LYST, LZIC, MACF1, MACIR, MACROH2A2, MAFF, MAFK, MAGEE1, MAN1C1, MANEAL, MAP3K10, MAP3K11, MAP3K2, MAP6D1, MAPK15, MAPK7, MAPK8, MAPKAPK2, MAPKBP1, MAPRE1, MARCHF3, MARCHF6, MARCHF8, MARCHF9, MARCKS, MARK4, MARVELD2, MAST1, MAST3, MASTL, MAU2, MAVS, MBIP, MBOAT1, MBTD1, MCAM, MCEE, MCM3AP, MCM9, MCPH1, MCTP2, MDC1, MDN1, MEAK7, MED11, MED13L, MED22, MED29, MEF2D, MEIOC, MEIS1, METAP1, METAP1D, METRNL, METTL1, METTL18, METTL23, METTL25B, METTL2A, METTL2B, METTL4, MEX3B, MEX3C, MEX3D, MFAP2, MGME1, MICA, MICAL3, MID2, MIEF2, MIER1, MIMS1, MINDY1, MISP3, MITF, MKLN1, MKNK2, MKRN1, MKRN2, MKS1, MLF1, MLH3, MLLT3, MLLT6, MLPH, MLX, MMAA, MMACHC, MMP16, MMP17, MND1, MNX1, MOB1B, MOB3A, MOCOS, MOCS3, MORC2, MORN1, MORN4, MOSPD2, MPI, MPP3, MPPE1, MPV17L, MPZL3, MR1, MRM1, MRM3, MROH1, MRPL32, MRPL45, MSH3, MSL2, MSN, MSRB1, MSX1, MTCL1, MTCL2, MTERF2, MTFMT, MTFR2, MTHFR, MTHFSD, MTMR3, MTMR9, MTNAP1, MTRES1, MTRF1, MTRFR, MUS81, MUTYH, MVB12B, MVK, MXD1, MXD4, MXI1, MXRA7, MYBL1, MYC, MYCBP2, MYCN, MYLIP, MYNN, MYO9A, MYPOP, MYSM1, MZF1, NAA16, NAF1, NAGA, NAGLU, NAGS, NAPEPLD, NAPG, NAT16, NAT9, NATD1, NBPF3, NCDN, NCOA1, NCOA5, NDC80, NDFIP2, NDRG1, NDUFV3, NECAP1, NECTIN1, NECTIN3, NEDD9, NEIL3, NEK7, NEK8, NEK9, NEMP1, NEU3, NEURL2, NFASC, NFE2L3, NFIL3, NFKBIL1, NFX1, NGEF, NHLRC2, NIPAL1, NIPAL3, NIT1, NKAIN1, NKAP, NKIRAS2, NKRF, NKX2-5, NLGN4Y, NLK, NLRX1, NMD3, NME6, NMNAT1, NMRAL1, NMRK1, NMT2, NOCT, NOD1, NOL3, NOL9, NOP56, NOS1AP, NOTCH2, NOVA1, NPAS1, NPAT, NPPC, NPY1R, NR1D1, NR1D2, NR1H3, NR4A2, NRARP, NRBF2, NREP, NRIP1, NRXN1, NSD1, NSMCE3, NSRP1, NSUN3, NSUN6, NT5DC3, NT5M, NUBP1, NUDT15, NUDT16, NUDT18, NUDT22, NUDT6, NUMBL, NUP35, NUP37, NUP62CL, NXF1, NXPH4, OAT, OBSCN, OGFRL1, OGG1, OIP5, OMA1, OMP, ONECUT2, ORAI3, ORC1, ORC3, ORC4, OSBPL5, OSBPL9, OSCP1, OSER1, OSGEPL1, OSR2, OTUD1, OTUD3, OTUD4, OTULIN, OTULINL, OXLD1, P3H4, PAFAH2, PAG1, PAIP2B, PALMD, PANK1, PANK3, PAOX, PAQR3, PAQR7, PARD3, PARD3B, PARD6A, PARP9, PARS2, PATZ1, PAWR, PAX8, PAXBP1, PBX1, PBX2, PCDH8, PCF11, PCGF1, PCGF5, PCIF1, PCLO, PCNX2, PCP4L1, PCYOX1L, PDCL, PDE4B, PDE6D, PDE7A, PDE9A, PDGFC, PDK3, PDP1, PDS5B, PDZD8, PEG10, PELI1, PELI3, PER1, PER2, PEX10, PEX13, PEX6, PFKFB3, PGAP1, PGGT1B, PGP, PGRMC2, PHC3, PHETA2, PHF13, PHF20, PHF3, PHF7, PHLDB1, PIAS2, PIGA, PIGB, PIGM, PIGO, PIGV, PIK3IP1, PIKFYVE, PIP4P1, PITX1, PJA1, PKD2, PKN3, PLA2G3, PLA2G4F, PLAGL1, PLAUR, PLCD1, PLCG1, PLCH1, PLCL1, PLCL2, PLEKHA4, PLEKHA6, PLEKHF2, PLEKHG2, PLEKHG6, PLEKHH3, PLEKHM3, PLEKHN1, PLEKHO2, PLK2, PLK4, PLOD1, PLOD2, PLPP3, PMAIP1, PMP22, PMS2, PNISR, PNMA1, PNPLA2, PNRC1, PODXL, POFUT1, POLA2, POLD3, POLG2, POLI, POLL, POLM, POLQ, POLR1A, POLR1F, POLR1H, POLR2A, POLR3C, POLR3D, POLR3H, POMGNT2, POMT2, POPDC3, POU2F1, POU4F2, POU6F1, PPFIA3, PPFIBP1, PPIG, PPM1A, PPM1D, PPP1R10, PPP1R12B, PPP1R13L, PPP1R2, PPP1R3D, PPP1R3F, PPP3CB, PPP4R3B, PPTC7, PPWD1, PRB3, PRDM2, PREB, PRELID3A, PRICKLE3, PRIM1, PRIMPOL, PRKAB1, PRKAB2, PRKACB, PRKAR2B, PRKCE, PRKCH, PRKX, PROSER2, PROSER3, PRPF18, PRPF39, PRR12, PRR14L, PRR15L, PRR3, PRRT3, PRTG, PRUNE1, PSD4, PSKH1, PSMC3IP, PSPC1, PSRC1, PTBP2, PTCD2, PTCH1, PTCHD1, PTEN, PTER, PTPDC1, PTPN14, PTPN2, PTPN3, PTPRJ, PUDP, PUS1, PUS7L, PYCR3, PYGB, PYM1, QNG1, QRICH2, QTGAL, RAB11FIP1, RAB11FIP5, RAB14, RAB15, RAB19, RAB24, RAB26, RAB30, RAB33B, RAB36, RAB3D, RAB3GAP1, RAB3GAP2, RAB6B, RAB8B, RAB9A, RABEPK, RABL2B, RAD52, RAP1GAP2, RAPGEFL1, RAPH1, RASA2, RASD1, RASL11A, RASL11B, RASSF7, RAVER2, RBBP6, RBBP8NL, RBKS, RBM11, RBM15, RBM18, RBM23, RBM27, RBM28, RBM33, RBM7, RBPMS2, RC3H1, RCHY1, RCL1, RCOR2, RDH10, RECQL5, REL, RELT, RERG, REST, REXO4, RFC3, RFWD3, RFX1, RFX3, RFX5, RGCC, RGL1, RGMB, RGP1, RGS1, RGS14, RGS16, RGS19, RGS3, RHBDD1, RHBDF2, RHEB, RHOQ, RHOV, RIBC2, RIC1, RIC3, RICTOR, RILPL1, RING1, RIPK1, RIPK2, RIPK4, RLF, RMI1, RMI2, RMND5B, RMP64, RNASEH2A, RND1, RNF11, RNF111, RNF122, RNF135, RNF138, RNF139, RNF146, RNF150, RNF170, RNF180, RNF19B, RNF2, RNF207, RNF213, RNF214, RNF215, RNF220, RNF225, RNF41, RORC, RPA2, RPAP1, RPP25L, RPP40, RPRD2, RPRM, RPS6KA5, RPS6KL1, RPUSD1, RPUSD3, RRAGB, RRM2, RRP7A, RSL24D1, RSRC2, RSRP1, RTL5, RTN4, RTN4IP1, RTN4R, RUFY3, RUMY2, RUNDC1, RWDD1, RWDD2A, RWDD2B, RXYLT1, RYBP, SACS, SAMD11, SAP30L, SAT1, SATB2, SAYSD1, SCAF4, SCAF8, SCAI, SCML1, SCYL3, SDC2, SDHAF4, SDSL, SEC14L4, SEC23IP, SEMA4D, SEMA7A, SENP8, SERPINB8, SERTAD1, SERTAD2, SESN2, SESN3, SESTD1, SETD1B, SETD2, SETX, SFR1, SFXN2, SGF29, SGK1, SGMS2, SGO1, SGPP1, SGTB, SH2B3, SH3BGRL2, SH3BP5L, SH3GL2, SHLD2, SHQ1, SIAH1, SIAH2, SIM2, SIMC1, SIN3B, SINHCAF, SIRT5, SKA3, SLC10A5, SLC16A1, SLC16A3, SLC16A6, SLC17A5, SLC1A1, SLC1A3, SLC20A2, SLC25A11, SLC25A19, SLC25A28, SLC25A36, SLC25A42, SLC25A45, SLC26A1, SLC27A4, SLC29A2, SLC2A10, SLC2A12, SLC2A13, SLC33A1, SLC35A3, SLC35B3, SLC35D4, SLC35E4, SLC35G1, SLC38A4, SLC38A7, SLC38A9, SLC45A4, SLC46A1, SLC4A8, SLC52A3, SLC61A1, SLC66A1, SLC6A9, SLC7A11, SLC9A6, SLC9A7, SLC9A8, SLCO4A1, SLCO5A1, SLK, SLX4, SMAD5, SMAD6, SMARCAD1, SMARCAL1, SMC1B, SMCR8, SMG6, SMG9, SMIM13, SMOX, SMPD3, SMUG1, SMURF1, SMYD4, SNAI1, SNAP29, SNAPC5, SNAPIN, SNRNP40, SNX1, SNX16, SNX18, SNX21, SNX22, SNX29, SNX33, SOAT1, SOBP, SOCS5, SOCS6, SORBS2, SOWAHB, SOX13, SOX9, SP2, SPACA9, SPATA17, SPATA2L, SPDYE18, SPHK2, SPIRE2, SPRING1, SPRY2, SPRYD4, SPSB1, SPSB2, SPTBN2, SPTBN4, SPTY2D1, SRGAP1, SRPX, SRRT, SSH1, SSU72, ST14, ST3GAL1, ST3GAL3, STAM, STARD13, STARD4, STEAP3, STK10, STK16, STK17A, STK38, STOML1, STPG1, STPG3, STRADA, STRN4, STX4, STX5, STX7, STXBP5, SUGT1, SUOX, SURF2, SUSD6, SUV39H1, SWSAP1, SYCE2, SYMPK, SYTL2, SYTL4, SYTL5, SZT2, TACC2, TADA2A, TAF1, TAF12, TAF13, TAF1A, TAF2, TAF5, TAF5L, TANC1, TANC2, TANGO6, TANK, TAOK3, TASOR, TATDN3, TBC1D16, TBC1D25, TBC1D2B, TBC1D31, TBC1D8, TBC1D9B, TBCCD1, TBL1XR1, TBL2, TBX6, TBXA2R, TC2N, TCAF1, TCEANC2, TCF19, TCF7L2, TDP1, TDRD7, TDRKH, TDRP, TEC, TECPR1, TECPR2, TEDC1, TEDC2, TEF, TENT5B, TERF1, TERF2, TERF2IP, TESMIN, TET3, TFAP4, TFEB, TGFBR1, TGFBR2, TGFBR3, TGFBRAP1, TGIF1, THADA, THAP12, THAP7, THAP9, THEM4, THNSL1, THNSL2, THUMPD3, TIGD5, TIGD6, TIMM10B, TIMM9, TIMMDC1, TINF2, TIPARP, TIPE1, TIRAP, TJAP1, TLCD1, TLCD3A, TLDC2, TLX2, TMCO6, TMEM102, TMEM121, TMEM123, TMEM125, TMEM131, TMEM138, TMEM170A, TMEM184A, TMEM186, TMEM187, TMEM192, TMEM198, TMEM201, TMEM203, TMEM223, TMEM234, TMEM242, TMEM250, TMEM263, TMEM267, TMEM41B, TMEM47, TMEM62, TMEM63C, TMEM64, TMEM65, TMEM69, TMEM79, TMEM86B, TMEM9B, TMOD3, TMSB4Y, TNFAIP1, TNFAIP3, TNFRSF10D, TNFRSF19, TNFRSF1A, TNFRSF21, TNK1, TNKS, TNRC6B, TNRC6C, TNS2, TOE1, TOLLIP, TOMM20, TOMM40L, TOP3A, TOP3B, TOPORS, TOR1A, TOR4A, TOX3, TP53, TP53BP2, TP53INP2, TPBG, TPCN1, TPGS1, TPRA1, TPST1, TRA2A, TRAF3IP2, TRAF5, TRAFD1, TRAIP, TRAM1L1, TRAM2, TRANK1, TRAPPC12, TRAPPC13, TRAPPC14, TRIM38, TRIM56, TRIM65, TRIM66, TRIO, TRIP11, TRMT10B, TRMT11, TRMT1L, TRMT2A, TRMT44, TRMT61A, TRMT61B, TRNP1, TRPC1, TRPM2, TRPV4, TSC1, TSC22D1, TSC22D3, TSEN2, TSGA10, TSPAN13, TSPYL2, TSTD2, TTC1, TTC19, TTC9C, TTI1, TTLL1, TTLL11, TTLL12, TTPA, TTR, TTYH2, TUB, TUBD1, TUFT1, TUG1, TULP4, TUT7, TXNDC15, TXNIP, TYSND1, TYW2, UBE2D1, UBE2Q2, UBE2V2, UBL3, UCK1, UCK2, UCN, UEVLD, UFSP1, UGCG, UGGT2, UGT8, UHRF2, ULK4, UMPS, UNC119, UNK, UNKL, UPF2, UPF3B, UPRT, USF3, USP20, USP3, USP30, USP31, USP40, USP45, USP47, USP8, USP9Y, UTP20, UVSSA, UXS1, VAC14, VAMP1, VASH1, VASH2, VASN, VAV1, VCX3B, VEGFA, VIPR1, VKORC1L1, VLDLR, VMAC, VPS13B, VPS13D, VPS37B, VRK3, VSIG10, VWA5A, VWDE, WBP1L, WBP4, WDFY1, WDFY2, WDFY3, WDPCP, WDR31, WDR47, WDR53, WDR59, WDR5B, WDR7, WDR73, WDR74, WDR81, WDR89, WDR91, WIPI1, WNT10B, WNT8B, WTAP, XKR6, XPC, XRCC1, XRCC2, XRCC3, XRCC4, XRN1, XRRA1, XYLT2, YAE1, YAF2, YPEL2, YTHDF3, YY1, ZBED5, ZBED8, ZBTB12, ZBTB17, ZBTB18, ZBTB22, ZBTB34, ZBTB37, ZBTB4, ZBTB44, ZBTB45, ZBTB47, ZBTB48, ZC3H10, ZC3H12A, ZC3H13, ZC3H4, ZC3H6, ZC3HAV1, ZC3HC1, ZCCHC2, ZCCHC7, ZDHHC13, ZDHHC14, ZDHHC6, ZER1, ZFAND4, ZFP3, ZFP36, ZFP36L1, ZFP36L2, ZFP69B, ZFP90, ZFTRAF1, ZHX2, ZHX3, ZKSCAN1, ZKSCAN2, ZKSCAN3, ZMAT3, ZMYM1, ZMYM4, ZMYM5, ZNF114, ZNF124, ZNF133, ZNF138, ZNF140, ZNF142, ZNF16, ZNF165, ZNF175, ZNF181, ZNF189, ZNF200, ZNF205, ZNF207, ZNF232, ZNF234, ZNF235, ZNF239, ZNF251, ZNF253, ZNF257, ZNF274, ZNF28, ZNF287, ZNF292, ZNF296, ZNF30, ZNF302, ZNF311, ZNF320, ZNF324, ZNF324B, ZNF337, ZNF34, ZNF347, ZNF362, ZNF365, ZNF383, ZNF391, ZNF396, ZNF397, ZNF41, ZNF414, ZNF425, ZNF426, ZNF428, ZNF429, ZNF43, ZNF440, ZNF446, ZNF48, ZNF480, ZNF484, ZNF485, ZNF490, ZNF493, ZNF502, ZNF517, ZNF518B, ZNF519, ZNF526, ZNF529, ZNF544, ZNF557, ZNF558, ZNF561, ZNF566, ZNF569, ZNF573, ZNF576, ZNF580, ZNF585B, ZNF596, ZNF605, ZNF607, ZNF609, ZNF611, ZNF616, ZNF619, ZNF620, ZNF623, ZNF627, ZNF629, ZNF641, ZNF644, ZNF646, ZNF652, ZNF654, ZNF66, ZNF676, ZNF680, ZNF681, ZNF687, ZNF688, ZNF691, ZNF696, ZNF697, ZNF70, ZNF701, ZNF703, ZNF713, ZNF714, ZNF724, ZNF730, ZNF736, ZNF737, ZNF740, ZNF747, ZNF75A, ZNF75D, ZNF76, ZNF764, ZNF772, ZNF775, ZNF784, ZNF786, ZNF789, ZNF791, ZNF793, ZNF800, ZNF813, ZNF837, ZNF839, ZNF85, ZNF875, ZNF91, ZNRF1, ZRANB3, ZSCAN18, ZSCAN22, ZSCAN23, ZSCAN29, ZSCAN30, ZSCAN5A, ZSWIM4, ZSWIM6, ZSWIM9, ZZZ3
Column: 13046_2024_2986_MOESM3_ESM.xlsx-Supp_Table_S7-Unnamed_1

Paper: PMC10898177 (part 2 of 3)
